Gene lists read by software from the paper's tables and supplementary files (Rummagene). Names were converted to human gene symbols, whatever the organism studied; row order is not kept.

Genes (707): GIPC2 PBX1 SLC25A5 VRK2 PJA1 RSRC1 RERG FKBP4 FZD9 PDE3A HOXC5 ASCC2 ARHGAP42 ATP2A3 GATA5 KSR2 IQCH GAREM1 B4GALNT3 ADGRG6 SEMA3D SLC26A9 JCAD DCAF17 EMID1 HLA-DQB1 ACOXL GSTCD HAX1 MET NSD1 LAMC2 SPATA9 APOH WHAMM PHLDB2 ENTPD6 TNS1 AFAP1L1 COL6A3 ADAM19 FAF1 MEF2A MEGF6 TRAIP BMF PACRG CRADD EPB41L2 SH3GL3 STIM1 CEMIP2 CSTF2 TOP2B USP3 BOK FLT1 SSBP4 SOS2 MFAP2 TMEM18 TNFAIP8 ERC1 RBMS3 SLC25A21 ADAM33 ZBTB16 ASIC4 WNT4 LLGL2 LOXL1 SCAPER NPTN SLC2A4RG CXXC5 ADAMTS10 SLMAP ARL15 POU6F2 CCDC91 BMP6 TEKT5 BACH2 SMAD6 ITGA1 LAPTM5 PAPPA2 SETD1A KLF16 ZFHX3 MYPN CFH LAMA2 PDZRN3 ADAMTS2 ITGB8 TBX15 C8orf34 SNRPF FAM227B IGHMBP2 TMEM174 SCUBE2 QSOX2 KCNS3 ACADS CTCF JAZF1 SPPL2A KIAA0040 MICAL3 CFDP1 HLX RIN3 ATE1 TNFSF12-TNFSF13 COPS2 BEST1 APCDD1 SYNE1 DOCK9 CSE1L CSK TASP1 MTCL1 LINC02210-CRHR1 ITGAV ATP8B4 ADAMTSL3 TBX5 SUCLG2 NR3C1 COL11A1 SUGCT SPRED2 CTTNBP2 FAM162A GLDN OTX1 TSHZ3 MMP15 PBRM1 UBE2Q1 HMGA1 MUC1 NFKBIA ATP6V0A2 SH3PXD2A TRIP11 EMC2 SLC39A8 PELO ZC3H12D SCARF2 FGD6 ETV6 RASSF10 BCL2L1 SYN3 MTHFSD RDH14 VGLL4 HCRTR1 WNT2B PRR16 ZNF853 HSP90AA1 GPC5 PLCE1 UNC5B GNB1L MN1 MFHAS1 TPM1 PHLDA3 MRPS21 EXOC2 DGKG AFF3 COL2A1 DCC INPP4B RORA RFX6 TGFB2 PRIMA1 CHRDL1 COL15A1 ASPSCR1 CAMK2G NOG GLI3 NYAP2 VRTN AEBP2 CABLES1 PAQR8 PRKG1 CAPZA3 CYP1A1 NPNT C4BPA SORL1 MUSK SYNDIG1L CHCHD7 BNC2 SPATS2L HLA-B MICU3 TARS1 PKD1 MECOM DMBT1 AFF1 SLC14A2 ARHGAP24 AKAP6 SERBP1 ERC2 RSPH6A ANAPC4 SKI FCGR3A DAZAP1 HLA-C RUNX2 HOXB1 KPNA3 ARHGEF1 DOK7 ANKRD13A NCOR1 CASZ1 CALD1 ARHGAP15 H4C5 MYO1C PHACTR2 DENND2D CACNA2D3 WNT9A NT5C1B-RDH14 NT5DC1 LEPR QTRT1 TMCO5A NAA15 TCF21 GNB1 OTP CYTL1 TSPAN14 SATB2 GAB2 ADAMTS1 ANKFN1 SPAG17 DYNC1I1 RAB3IP TPPP PAX2 ITPK1 RBM20 SOX6 GPD2 C1GALT1 CTAGE1 SPSB1 ZFP82 ITGA8 IFT38 ADAMTS9 HSD17B12 KLHL29 HSPA4 PAIP1 CAPZB PIK3C2B CHSY3 PDE1C RND3 SERTAD2 MRTFA EIF2AK3 PTPRD RALGPS2 RAD51B CMIP TNXB NEB FAM184B MYL10 NFIA TGFBR3 BOP1 CACNA1S ELF4 HMGCLL1 AGMO AOC1 DIP2B RAB28 FGF18 GJA1 CDC7 PLEKHO2 IGF1 MTHFD1L SUPT3H SLBP DMRT2 IGFBP3 WWC3 GPC3 SEMA3A CKAP5 EEFSEC PRDM11 TWIST2 GDF5 EXD3 SEC24C KDR ONECUT1 SDC2 GAB3 CCDC69 HHIP KCNQ5 TTC7B LTBP1 GID4 TRIM71 ERBB3 TUT7 FTO SHH ASAP2 CPVL CCND1 ZNF365 ABO THBS1 CDON ANTXR1 PRIM2 SIX5 MRPL20 ARHGEF18 LMX1B NPR3 MTMR11 SNX24 PIGU CAMK2B C17orf67 GPATCH2L CPE ID4 SLC2A12 RPUSD4 ACVR1B USP14 ELN DENND2B FRS2 BLOC1S4 SKAP2 FGF10 SFTPD ATXN10 ARHGAP12 MAML2 ACAN SLC1A2 ALX1 LIN28A MRC2 NTM ADAMTS3 RASEF FAM110D ADRB2 DIPK1A THADA PARL AGAP1 CLDN18 COL4A2 PDGFB MAP2 EPB41L4B PIEZO1 DGKB TNIP2 REP15 ISL1 ZKSCAN1 RREB1 KIF2A FGL1 RAI14 CACNA1D DLG1 IPO8 RAPGEFL1 EVA1B PHF13 CERS6 TRIM39-RPP21 SMG6 RTL9 NUCKS1 LTBP3 COL11A2 ATXN2L FRMD4A UTP14A CTTN NEURL1 DNER CA2 EFEMP1 THBS3 PITPNM3 CRIM1 DCBLD2 LRMDA HAPLN1 BCAS3 TENT4B KLHL42 VAPA SNX13 NINJ2 GMDS ZNF521 MMP14 PCMTD1 MYH9 FAM13A NOX4 STAU2 DSP CADM1 BRAF BHMT TXLNG GSDMC CIB4 TBX3 KAT7 IGF2BP2 ARHGEF17 PDGFRA DYSF MYH7B TSPAN9 HMG20A NEMP2 RIT2 SOX8 TLE1 NMNAT2 ZIC4 LARP1 PIK3CG NR5A2 AUTS2 COP1 RBFOX3 ANKS1A DDX5 LRP1 ANO10 PDE8B CCNYL1 CBX8 BMP4 RASSF3 SPATA13 LMCD1 NFIX ARID5B BOC PTEN HAND2 CCAR2 KPNA2 IL33R ACTN3 CDC123 SULF1 ZNF799 ASB13 KCNMA1 EYA2 ITGA2 PMAIP1 SCMH1 RANBP3 TIGD2 TRIB1 SYAP1 RARB R3HDM2 DOT1L STRN3 RASGEF1C REEP1 HDGFL1 TMEM267 SLC9A3 TSPAN3 NOL4L TBXAS1 DSCAM USP34 CHRM3 LTBP4 PPM1B MAP2K4 SCFD2 UBASH3B PPP1R3B CEP120 KIAA2012 UTP6 TNPO1 ARHGAP20 WDR26 SPATA31D1 GADD45G NCMAP VTA1 XYLB TRMT10B CD79B DENND5A MSRB3 MAP1LC3A NFIC CENPP MAPRE1 CEP63 PPARGC1A SNRPC FOXP1 ABCA3 ZMIZ1 KIF1B WWOX VEGFC WWP2 REST GNA12 CDH6 FRAS1 ETS1 LTBP2 R3HCC1L ADAMTS8 GRIN2A TMEM184A PPARGC1B PPP1R21 LOX NRP2 L3MBTL3 SRPK2 ESRRG CIART UST CWC27 IGFBP5 IVD PMEPA1 LRBA IRAG1 CYP26A1 ARMC2 TYRO3 CHAC1 MAPT FOXO3 ZBTB38 PRSS23 LY86 ESR1 FOLH1 RMI1 AGXT EPB41L5 CTTNBP2NL RAD18 EIF3H SFRP2 TFE3 NEBL PLXDC2 PDE2A PSMB3 FADD SOX5 EML3 FGFR2 LTA4H SH3GL2 FBN3 XIAP HLA-DQA1 ARHGEF6 MED13L TBX1 SMAD3 WNT7A RAC3 TIAM2 AFAP1 NCALD CNTN2 IGF2BP3 TTN KCNK2 EML4 FNDC3B RUNX3 MRAS MEI1 PTCH1 HDLBP FGFR3 DIS3L2 ALX4 BTC CLEC16A BMP2K TTC23 ASTN2 PARK7 UBE2V2 EBF1 SSH2 FBN1 CCDC17 MYO16 HTR4 SLC25A31 TMEM114 CLDN7 STIL SKAP1 EIF3E BBS9 PKDCC CAVIN4 SPEG FGFR1 LYPLAL1 PIAS1 ARMS2 MCL1 AGPS AGER PIM3 TBCK CYP1B1 RBMS1 IRF2 TEAD1 GFPT1 BCKDHB AP3B1 JMJD1C SLC38A6 THBS2 KCNE2 CLIC6 FRY LRP5 SUFU MPPED2 THSD4 JMY CCDC171 ZC4H2 PUM1 APIP SUSD5 MKRN2 GTF2H5 DLC1 BCL9 MIGA1 PID1 ADAP2 GLIS3 IGF1R HDAC9 SCAF8 CTRB1 ZNF319 HMCN1 YLPM1 PLXNB2 ADAM28
Column: 41588_2023_1314_MOESM4_ESM.xlsx-Supp_Table_6-Supplementary_Table_6_-_Signals_selected_in_transformed_meta-analysis
Caption: We undertook genome-wide association analyses of FEV**1**  Supplementary Tables 1, 5–8, 10, 13–15, 17–19 and 24–33

Genes (1713): ACAP3 HDAC9 HDAC4 CPEB1 COL28A1 BDNF JAG1 PEAK3 HYCC1 SCAPER NINL PTPRD MRTFA KCNQ5 MRPS33 FOXP3 NDUFS7 CREBRF CARD11 PEF1 SPPL2A GK5 LAS1L LRMDA ELF4 PTCH1 FLNB STX4 TXNDC11 OSBPL1A AKAP6 PPP1R21 SPRY2 DKC1 TLK1 GABBR2 IGFBP5 SCAMP1 LKAAEAR1 OSTC SH3TC2 AEBP1 DOK7 BLMH ARHGAP31 ENTPD6 NT5DC2 CDC123 TNXB NADK TTC17 SNX22 TMEM17 GPATCH2L FBN1 TNFSF12-TNFSF13 HOXA3 PPP1R16A ITPK1 HOXB6 ZNF354C HOXC9 CACNA2D3 RHOC LASP1 GATA5 PPP1R7 ATP8B2 FCHO2 NEK4 SLC26A9 PLXNB2 TRIM32 CEMIP2 PHLDA3 ARL3 NTM CDK11A OXTR ARAP1 FNDC3B FOXC2 CD19 QNG1 MCM3 UBP1 CREBBP PARP12 SLC35D2 ACVR1B MIPOL1 ADAP2 PLEKHH2 ANTXR1 RIN3 HDGFL1 CDCA7 NEB EDEM2 ADAM28 COL6A3 FILIP1 CSK STAU2 PGD CXCR4 AGAP1 RBBP8 BTBD1 LMBR1 NOG IGF2BP2 THOC5 R3HDM2 LAMA5 YEATS2 SDC2 TFE3 TSHZ2 PLCB2 MICU3 GAD1 TLE1 RAF1 ARL15 HOXB3 NOVA1 ZNF319 NF2 ZNF609 WDR26 LMCD1 SMAD3 NDUFA6 SETD7 RAC1 MYH9 MASP2 MMACHC DCAF17 FGFRL1 FKBP7 JMJD1C RERG SCUBE2 CAV1 NKD2 STIM1 GFPT2 RRP15 DNAH1 GABRD CNOT10 GSTCD TCEA2 TNFAIP8 GPANK1 IRF2BPL WDR73 CARNS1 COL11A1 UTP6 NR2F1 TRAIP SLC12A5 CLIC6 H2BC15 CCDC38 POU6F2 LFNG BRD1 CLDN18 SORL1 DLG1 UPF2 PKDCC SP110 EI24 LCORL BHMT UBASH3B SPEG B3GAT3 ZKSCAN1 TGFB2 RPS6KL1 TUFM PRKDC TNIP2 BMP2 LACTB PLXDC2 STAT1 MAPRE1 PFN4 ADRB2 DNMT3B FCF1 CBX5 BOP1 KPNA2 DENND6A DSE PGAP3 FCGR2B RAB3IP C5orf63 IMPDH2 PDE1C PJA1 DAGLA ZBTB16 PTCD3 TEFM NEXN SYNE1 NDUFS4 ACTR2 ZNF646 ERC2 LTA4H DNER PDGFB RND3 TNRC6B ADAMDEC1 RNF103 UBXN4 NISCH ADAMTS15 FILIP1L EIF2AK3 C1orf115 THAP3 RASGEF1C MCM6 RANBP3 MYPN HMOX2 MYH7B CCDC69 KCNMA1 PSMC5 SUPT3H OBSCN ABHD5 ERGIC2 BCL2L1 PRDM11 TMCC2 HIBCH GPKOW WAS ANAPC2 CDK11B APCDD1 ATP8B4 NDUFB10 STIL TIMP2 EPB41L5 NCAPG FBXW9 KIFC3 JMY IVD EIF6 PARM1 INTS1 SEMG2 GJA1 MTSS2 PRG4 NDUFV2 DYSF TBX1 PBXIP1 FAM162A AP4E1 PGF STARD3 DBR1 SUFU KDM3A GFPT1 LINGO1 RASEF CDON CHD1 LEMD2 ACOXL NEBL PLCE1 B4GALT7 ITGA1 EFEMP1 VCAN TMEM178B KIF1B ZSWIM4 SRPK2 CAPZA1 PUM1 MTMR3 FKBP1B WDR5B MMEL1 SYMPK NRIP3 LTBP2 NDUFA11 UTP14A ACADS MSANTD1 ELFN1 MYD88 TAOK3 IRAG1 NDUFS2 TIAM2 EID1 SPATA9 TCF21 SUZ12 ZNF521 EBPL SMARCA2 BMP2K PIK3C2B UNC5B C1QB ADAMTS1 ASXL1 MYH7 NRP2 GP9 FOXD2 RPL28 YOD1 RBM4 GLI3 CEP104 TOP2B NUDT13 FRS2 COPS2 TEKT5 SOS2 HMGCLL1 TIGD2 PCGF2 DMRT2 TSPAN9 PAIP1 BTBD7 COL8A2 EWSR1 ACVR2B FGL1 CALM3 WWOX CPD MICAL3 TECPR2 RGS5 MTA2 LY86 TCTN2 PIGT GGCX CAPRIN2 ZFYVE26 PBRM1 AFAP1 PIEZO1 GDF5 SKIC2 BAHD1 GSDMB MANBA BUD23 GALK2 DGKG ADAM19 ESR1 CLCN7 SETBP1 PRICKLE2 DNAJC21 RALY LAPTM5 SRGAP2 RAB29 LRBA BMP8A TBCA DROSHA SPTBN5 ST3GAL4 NTN4 PARP6 FCHSD2 MIGA1 WWP2 SPRY1 CTTNBP2NL CCDC40 VGLL4 USP3 IGHMBP2 CACNA1C YLPM1 CD55 B4GALNT3 RPS27L AGXT SH3GL2 IPO11 CA2 SLMAP MEX3B CTSK RABGAP1L RAMAC PBX3 BAG4 PML CYP26A1 DGKQ COP1 ISCA1 CTSF SEC61A1 WDR18 MMP14 IGF1R SLC39A8 MAP2K1 ARMC2 ITGAV HLX SYN3 LACC1 NFKBIA CEP120 TRMT10B GNB1 CCDC91 GIPC2 MAP3K20 ELAVL2 NCMAP ZMAT5 C17orf67 PPFIBP1 ERBB3 LRP1 MFSD6 CACNA1D CCDC124 CAMK2G NOB1 ARAP2 ARMS2 PARL CCZ1 AP3B1 THADA SREBF2 IGFBP7 HLA-E SOX8 SPINK5 TRIP4 SPATA31H1 NPR3 CARM1 DYNC1I1 ZSWIM3 GAREM1 ASIC4 RASSF10 ADAMTSL4 NFE2L2 FGFR2 MUC1 THBS2 PLAC9 TIMP3 NR2C1 HFE GAB3 RBM20 CLXN ATL2 RASSF3 GOLGA6L9 SNX13 FRMD4A H2AC8 TIMM22 PRMT5 BAK1 TRMT9B MYO1C ATP2A2 PELO SLC2A12 ITSN1 NFKB2 WNT5A RREB1 ARNT COMT PRKCA MYO9A TTC7B FGD6 SHH SESN1 CDKN2C HOMER1 ASTN2 SLC26A1 UQCR10 TMCC3 MN1 SELENON ATXN2L EXOC3L2 STAB1 ZC3H12D ZEB1 DSP HOXC8 RPS26 SYS1 ANO10 ACSS1 DENND2D SUSD5 MMP15 EXOC2 CHAC1 PDE2A GID4 KLHL29 CFDP1 WNT9A SHMT1 PPM1M PTHLH ANKDD1A EXOC3 PKD1 IFT70A EML4 PDLIM4 HGS HSPG2 LAMC2 HOXD4 NMRAL1 SLC34A2 NOX4 AGRN BEST1 TNFSF12 SMIM29 ADAMTSL3 SPHKAP FAF1 SNRPF ITGB8 MACF1 IRF2 APIP RIF1 TAP2 NRN1L NDUFS8 EEFSEC BCL9 PTGES3 SPATA13 HSPA6 CCDC17 ATXN10 DUSP16 NKX2-1 FBXO38 KDM5A PLAGL1 DDX42 GFI1 PIEZO2 TWIST1 ATG9B MXD3 SHKBP1 DYNC1LI1 HSPA4 PAPPA CDC42SE2 PRKCD CERS6 MICAL1 MYO6 CD79B SNED1 SNRK QKI CLDN7 CUX1 CRLF3 FCGR3A JAZF1 CARMIL2 TIMMDC1 NOP14 CYBC1 PLEKHO1 IPO7 TTLL9 PEX3 COL16A1 PRSS23 CERS2 RALGPS2 DENND5A HMGA1 AFF3 SOX5 DMBT1 ZNF462 USB1 ARVCF ADAMTS5 FRY GNB1L LETM2 ARHGEF6 PRDM16 VEZT ARF4 PHLDB2 TPM1 SKIC3 CEBPB TP53TG5 PLAG1 RDH14 CHST12 CEP72 FLI1 DST ADAMTS12 ANAPC4 TRIB1 ALX4 FAM89B MSRB3 ABCA3 SVIL GINS1 ADAMTS17 SETD1A PCMTD1 RSRC1 MTHFSD IRF1 INPP4A LTA TBXAS1 ARHGAP24 THSD4 PLEKHA5 SLBP SMARCAL1 AKT1 NR5A2 CAMTA1 ELN ERC1 GMPPB CXCL12 SEC24C CTRB1 ITGA2 BMP6 BCAS3 APOH CIB4 CIITA NOP58 ONECUT1 LAMC1 MLLT6 LHFPL2 FLT1 TTC23 IGFBP3 MAST2 CPVL TACC3 GPSM1 SIX5 MERTK IMMT ADAMTS19 FAM110D PEX10 PPARGC1A KCNRG ASAP2 FAM228B TYRO3 ANKS1A NAA11 TRIM71 CFAP221 PLEKHA1 DNTTIP1 PAQR8 BRAF GPX4 IPO8 PSTPIP1 HOXA5 AMOTL2 XIAP MFHAS1 CEBPE UGP2 NDUFS1 EMP2 CAPZA3 SUCLG2 SCAF8 TBX15 SLC7A6OS LTBP1 RFESD ILRUN HPR CYBRD1 CAMK2B CAPNS1 CTR9 WARS2 TMEM184A KNSTRN AP4M1 MAP2K4 PPP6R3 CTTN DVL1 ZFHX3 MSRA RHOBTB3 CTCF CNTN2 MED24 WASHC3 STARD10 IL33R COX4I2 TRIP11 CLEC16A LARP1 BMPER STK32B SSNA1 RTL9 CD44 POPDC1 SEPTIN9 MEGF10 QTRT1 STK4 ZCCHC4 DLC1 CEP63 SLC41A1 BMPR2 ITIH4 RALGAPA1 GSDMC ACSS2 PACRG ADAMTS8 PURA CIART BOK CREB1 WNT7A OGN SLC38A6 MED13L SERTAD2 SOX6 PMAIP1 NMB ADAM33 NFATC3 OTP TSPAN3 RORA IL1R1 KCNS3 CAPS PRPF18 KAT7 FOXO3 RAD18 CYTL1 SORBS3 PABPC4 LRTM1 GNA12 IFT38 MAP2 EYA2 AFF1 GH1 MEI1 SBF2 HLA-DQA1 FZD9 CSE1L CADM1 TRPM7 ROM1 SLC25A31 SLC5A3 ZFTRAF1 C2 METTL22 APH1B TUT7 RPUSD4 NFIC WDR35 TGFB3 HSP90AA1 FTO BTBD16 NCF2 ANKRD13A CKAP5 SLC35E2B DIPK1A HPCAL4 ZFP14 CLDN23 SLC7A6 TSC22D1 CCND2 SMURF2 PEX13 TOM1L2 ENOX1 HMGN2 MEGF6 EPS8L1 SPARCL1 KLHL42 LRP5 IL17B TLR2 RAB28 MRPL35 FAAP20 PTGIR R3HCC1L TMEM237 SOX9 TPPP MPIG6B MSN LPAR1 RARB EHBP1 EIF5A ISL1 KCNK2 PMEPA1 VAPA C4BPA NVL TBC1D24 SH3PXD2A MAP1LC3A EPRS1 EVI5 DCC WSB2 FZD4 NET1 LYPLAL1 HLA-C MYOCD PHACTR2 RTEL1 SNN MRPL20 NINJ2 ACTN3 JUND CD276 JCAD TASOR NR3C1 ARHGEF26 CYP1A1 MCM4 DCAF10 CAPZB HSD3B7 IGF2BP3 ARHGAP12 BAZ2A ITCH CAMSAP2 XYLB TULP4 TBK1 PARN GOLGA6L10 CFH NUMBL DIMT1 MCL1 GOLPH3L DIS3L2 NPTN EVA1B RGS19 CYP19A1 RBM12 ZMIZ1 NRBF2 COLEC12 FASTK ST3GAL5 AHI1 MAPKBP1 SPAG17 BMP5 APBB3 TNFRSF9 ALX1 C1QC CD82 DCBLD2 OSR1 RASL11B ARHGAP20 PIK3CD ZIC4 CR1 MRPS21 EPB41L2 TM6SF1 LMX1B KLLN TXLNG CRIPTO HDGFL3 CCDC122 HYLS1 CEBPD PRR16 INTS11 BNC2 TAB2 SULF1 SPINT1 ARHGEF18 DDHD2 DZIP1L ETS1 TRNP1 SLC1A2 TNS1 ACADVL TLK2 WNT2B FAM162B CEP95 ARFGEF2 GLS PID1 TMCO5A PIAS1 CXXC5 NGFR UBXN2A HAX1 TNFRSF13C SPSB1 PGAP2 ADAMTS10 PAX2 PRMT7 LINC02210-CRHR1 PRIMA1 HEATR5B TMEM129 EFCAB5 C17orf100 AUTS2 TSPYL1 GKAP1 THBS3 PDGFRA ETV6 GLIS2 SLC22A4 EEF1G ITGA3 CCDC71L FOXF1 FOXRED1 ESRRG ADD1 CCND1 C4B CCZ1B MNAT1 ADM LTK CHSY3 ZNF853 WNT5B TWIST2 VCL C1QA ZFYVE28 ASPSCR1 RSPH4A SLC68A1 NFIX NNT HOXB1 IGF1 TFB1M OPRL1 NDUFAF1 MYO18A COL2A1 ORMDL3 PTPDC1 TMEM18 FZR1 ARFGAP1 BCL2L11 EPB41L4B EIF3H DPH1 COX5A KIAA2012 UQCC1 RBMS1 CLIC4 LTBP4 CCNYL1 CCAR2 PHF13 SLC2A4RG PPP1R3B NDUFA1 MLEC RBM23 MYRFL LMOD1 MLN ASCC2 SMG6 DDX39B CA1 GOLGA6L4 ADAMTS3 GM2A PKNOX2 KIFC2 SNAP25 STAT2 ASAH1 SLX4 NOL4L FEZ2 EPC1 NCALD SOCS2 TMEM198 CXCR2 MAML2 SCFD2 HOXB2 FCGR2A LGALS3BP BRCA2 TMEM240 RRM1 INPPL1 LENG8 DIP2B RPAP1 CENPW NSMCE2 CASZ1 NSD1 HLA-DQB1 SETDB1 CAVIN4 UST CPLX1 AGER ITGA8 MIDEAS KSR2 HLA-B SATB2 TRIT1 ATOSA STRN3 NR4A2 THBS1 SSR1 MGA PDE8B FBN3 NEMP2 RGMB ARSB ANKRD50 DNAAF3 GTF2H5 KLF16 FOLH1 CDC7 RAB31 MYCN CTPS1 HTRA1 DRC1 THRA LHCGR VMAC TTC34 RAC3 ITPKA ACTA1 HAND2 RSPH6A MLF1 ACD TEAD1 SLC25A5 BCKDHB CACNA1S DBNDD2 TTC28 ZFP82 NQO1 KPNA3 CR2 RPS10 CYBA RBM33 MMP23B SFRP2 TCF3 ADAMTS6 IKZF3 AOC1 ENTR1 SEPSECS PABPN1L FBLN1 MRPL21 UBE2V1 BCAR1 BACH2 ZSWIM8 ATP2A3 ADAMTS2 QPCTL SNX10 TNFRSF4 HLA-A ARHGEF17 ZNF365 USP14 TBX20 LDB2 NDST2 SH3BGRL3 ABO FCGR3B GAB2 FAM53A MATN3 GREM2 NCOA6 DES SMAD6 PPIL6 TP53 PIGU CHRNB2 GBA1 PLEKHG1 PITPNM3 FADS3 GMDS CABLES1 CLDN20 PAPPA2 AGMO BBS9 DNA2 GADD45A IDUA KCNE2 AREL1 GADD45G NPNT CCDC77 CMIP SDC4 TGFBR1 HNRNPK RAB3IL1 SKI MAN2B1 FBXL22 PAN3 SEMA3A PPM1B SOX4 HMG20A NKX6-1 RSPO2 DOT1L C1GALT1 INTU NIPSNAP1 FAM184B NEK9 MRM2 SFTPD COL15A1 H4C5 PTPRC TAP1 PLEKHO2 ILF3 AEBP2 HMCN1 AP3B2 HCRTR1 HHIP CRADD SECISBP2L FGF1 SEMG1 FBLN2 CWC27 GSDMA ANKFY1 SMPD3 FGF18 PPARGC1B ZSCAN2 RFT1 P4HA2 KLHDC2 ATF1 RNF123 NFAT5 DISP2 GLYCTK CHIC2 QTMAN ELAVL1 PLA2G15 RAD51B DSCAM CAMK1D COG5 SPTBN4 TEAD4 STING1 SUGCT GRIN2A TRIP12 GMEB2 SERBP1 PRL POLR2E VTA1 ITIH1 PSMB3 SPATA31D1 UBE2Q1 TMEM100 VKORC1 NUDT14 POLR1A PDE6C BAZ1B MPZ SLC26A2 CALML6 TSHZ3 INPP1 TACC2 ADGRG6 MPPED2 HDAC11 GBF1 MFAP2 NDUFAF5 TCF4 RPL7A TARS1 TMEM245 DNAJC30 DLG4 NF1 RPS6KA5 TMEM114 FADD SNRPC TSC2 CSTA IL13 LIMD2 SGCD RAI14 COL8A1 FEZ1 ANKRD12 DUSP10 MYL10 HIVEP2 BAP1 SDC1 ID2 C8G MMP24OS FLNA TENT4B MDH1 MYLK2 C8orf34 CDK2 REST LAMA2 RPGRIP1L ANGPTL1 RTKN2 DNAL1 HMGA2 L3MBTL3 MARK1 CSRP1 HYAL3 CHRDL1 PEX26 ACAN RUNX2 ANKFN1 FGF10 PLA2R1 BRD7 HIC1 DOCK9 RFX6 LOX SPATS2L UNC119B EMID1 INPP5E RMDN3 GNG12 UBE2V2 COL12A1 BTC PRIM2 TGFBR3 DLEU7 TBX3 HSD17B12 ARHGEF1 BMP4 CD79A RBMS3 EML3 DNAH9 TRPC4AP SH3GL3 SNX21 SKAP2 MYLK4 TET2 DACH1 CBX4 DMWD OTX1 CLPB TTYH1 PCSK1N FGFR3 RMI1 FAM227B MET IL12RB1 REEP1 NFKBIL1 DDX5 SYAP1 MAB21L4 RNF175 TSPAN14 SPRED2 KLF12 SSBP4 RIT2 CRLF1 TMEM267 RUNX1 DGKB NAA15 BOC MUSK PEX14 EIF3E WHAMM TPRN TBCK AMT HTR4 ATE1 CDH6 HIPK2 VRK2 LTBP3 NHERF2 CALR PIGZ CYP27A1 LOXL1 NLRC3 HAPLN1 NR4A1 LOXL4 FUS EIF2B3 FAM228A HOXC5 GLDN TFAP4 ASB1 IRS2 HDLBP WNT4 EMC2 TRMT2A FOXC1 WFDC3 C15orf40 SKAP1 AHRR POGZ GAN DNAJB4 IL18R1 MSL1 BMF LLGL2 STC2 FGF7 ENKD1 RUMY1 LAT ARHGAP15 HPS1 PEAK1 CRIM1 SLC14A2 TEKT1 ITPR3 ELK3 HOMER2 CTTNBP2 TMEM52 LTO1 WDPCP TTN TASP1 CHRM3 KANSL1 DHX36 CCS VEGFC RILPL1 ELP5 MEIS1 GRK4 SYNDIG1L IP6K3 IQCH MRAS ANO1 PNPT1 PDZRN3 RNF114 ACP6 KIAA0753 PRDM6 P4HB RBM6 PBX1 ITGB4 GFM1 RBFOX3 RAB12 ID4 RPS24 MGP AFAP1L1 MBIP MYOF SFTPC GLIS3 STAT6 FOXP1 RAPGEFL1 CTAGE1 USP24 ST7L WT1 RSPO3 BPTF PRKG1 REP15 PROCR COL11A2 ZIC1 SNX24 PIM3 MTHFD1L NT5C1B-RDH14 ENSA SLC22A5 AMBRA1 ZBED3 TAPBP SLC25A21 ZBTB38 PRIM1 CBX8 EBF1 DGAT1 CYP1B1 ASB2 IKBKG GAK DHX38 MVB12B FAM13A MECOM ATP6V0A2 ITK RNF4 NFKB1 WNK1 LIN28A TNFRSF14 KMT2E TBX5 LRRC45 ERI1 WWC3 CSTF2 HSD17B13 C4A CREB5 KIAA0040 CENPA ADAMTS9 MKRN2 NEURL1 PDE6A FTCDNL1 FRAS1 OTUD4 ZZZ3 GOSR1 PTEN EXD3 EXOSC6 HMGCS1 MTMR11 ABCF1 HDC SEMA3D PCM1 TRIM39-RPP21 DAZAP1 RDH10 TBX2 COL4A2 SCMH1 PIK3CG ARHGAP42 AGPS SCARF2 SLC9A3 NCOR1 LEPR NUCKS1 BLOC1S4 MYO16 SLC38A2 NYAP2 MTCL1 AFF4 MRC2 MARCHF3 CCDC171 ZC4H2 ANXA6 PRXL2B QSOX2 INO80 CHCHD7 SSH2 CENPP SLC23A3 CYRIB LIF KDR TSEN54 SRP54 H4C1 ETAA1 CSF3R TCIRG1 TRA2A FKBP4 PTPN13 PARK7 LONRF2 PPP1R13B KLF4 MEOX2 ARID5B CALD1 NMNAT2 SLIT1 INSR SCUBE3 KCNT2 VPS45 TPPP3 PDE12 MNMIP1 WDR77 ATOH7 ALAS1 INPP4B KIF2A TMEM174 GPD2 MELTF PDE3A CTDNEP1 MEF2A NFIA RUNX3 DMPK XPOT SRR CPE RHOU SENP3 ASB13 SUMO1 ITPRIP GATA1 CASKIN2 HTT CAPZA2 NT5DC1 GPT USP34 VRTN GPC5 NUDT9 ZNF799 MAPT IL2RA TNPO1 LYSMD4 DENND2B NAB1 FGFR1 CFTR GPC3
Column: 41588_2023_1314_MOESM4_ESM.xlsx-Supp_Table_13-Supplementary_Table_13_-_Prioritised_genes
Caption: We undertook genome-wide association analyses of FEV**1**  Supplementary Tables 1, 5–8, 10, 13–15, 17–19 and 24–33

Genes (30): SMAD3 TNS1 ZNF799 ABCA3 MYO1C ADAMTS10 CACNA1S NPNT DDX5 GATA5 ADGRG6 ADRB2 LRBA GLI3 TSEN54 ADAMTS8 FKBP4 MTMR11 ACAN TBX1 TGFB2 SUSD5 SLC39A8 SOS2 OTX1 LTBP4 SLC26A9 CYTL1 SCARF2 ANAPC4
Column: 41588_2023_1314_MOESM4_ESM.xlsx-Supp_Table_14-Supplementary_Table_14_-_Annotated_credible_sets; 41588_2023_1314_MOESM4_ESM.xlsx-Supp_Table_14-Unnamed_34
Caption: We undertook genome-wide association analyses of FEV**1**  Supplementary Tables 1, 5–8, 10, 13–15, 17–19 and 24–33

Genes (40): BCL2L1 PDGFRA PDE3A PDGFB HSP90AA1 TGFB2 PIM3 ERBB3 ITGA2 COMT NDUFA11 PKD1 RARB BRAF TOP2B CDC7 MET KCNQ5 FGFR2 ITGAV KDR MYH7B LHCGR GRIN2A NR3C1 CHRM3 ESR1 ADRB2 PRKDC IGF1 VEGFC HTT LEPR ELN MAP2 IGF1R CCND1 CLDN18 CFTR KCNK2
Column: 41588_2023_1314_MOESM4_ESM.xlsx-Supp_Table_17-Unnamed_2
Caption: We undertook genome-wide association analyses of FEV**1**  Supplementary Tables 1, 5–8, 10, 13–15, 17–19 and 24–33

Genes (643): TOP2B MTMR3 SLC68A1 DPH1 EI24 IMPDH2 ZMAT5 RNF175 TET2 MSL1 RFESD C15orf40 MERTK SLC12A5 DDHD2 COL4A2 APH1B RUMY1 MED24 C1GALT1 PRIM1 LTO1 CCZ1B ITGA2 GDF5 C1orf115 COMT PPARGC1B TMCC3 IGF2BP2 RHOU CTSK EYA2 CDON DIMT1 ZZZ3 GK5 NDST2 SLC22A4 MMP15 FBXL22 BAG4 TUT7 HMOX2 CCDC171 TRNP1 PLEKHA1 KLF16 MNMIP1 STARD3 BCAR1 CRLF3 CLIC6 TXNDC11 NR2C1 LACTB SLIT1 MLLT6 TMEM129 PABPN1L TCEA2 SPTBN4 NEXN HHIP WDR35 PEAK1 DNAJB4 TPRN MYO16 NRP2 FAM53A DBR1 FCGR2A QSOX2 PGF CPLX1 GM2A XPOT RNF123 DMPK SETD1A TNFRSF14 EML3 PLAC9 NFATC3 TLK1 YEATS2 NHERF2 ZNF646 CBX4 EDEM2 GOLGA6L10 CACNA1D KIF1B PRMT7 GOLGA6L9 BTBD1 CD79B TGFBR3 USP14 VGLL4 CCDC69 PPP1R16A AKAP6 DDX5 MET RHOC ENTPD6 COX4I2 NQO1 PRR16 FADS3 RAF1 DUSP16 GOLGA6L4 MYLK2 RAB3IL1 QTRT1 PARK7 NFAT5 CSTA ROM1 THBS2 DLEU7 FGFR1 CYP27A1 BMPR2 GMPPB DNAJC30 KIF2A HNRNPK TNIP2 MLN BAK1 NEK9 ITPKA LRRC45 NADK NOG PSTPIP1 GALK2 SPARCL1 PPP6R3 ITGA1 SNRPF ITPR3 GLS MXD3 ASAP2 ANKDD1A TUFM C17orf100 KIFC2 SLC35E2B FCF1 CHST12 PEF1 CEP95 TFB1M VMAC CTTNBP2 GOSR1 RBM23 TIMP2 B4GALNT3 IP6K3 DHX36 ELP5 CYP1A1 BCL2L11 ZSWIM8 DES SPATS2L GIPC2 WNT5A MTA2 SECISBP2L CDC7 BOK PTCH1 LKAAEAR1 IKZF3 CFH UBE2Q1 TLR2 CPEB1 ABO PIGT SHKBP1 BRAF VEZT NLRC3 HDAC9 KCNMA1 AFAP1 CDK11B GP9 POLR1A SLC7A6 PGAP3 ENTR1 NTM THAP3 WDR18 ENOX1 SRGAP2 RFT1 SERTAD2 SRR EEF1G SLBP CAPZA2 FAM228A MRPS21 TNFSF12 RRM1 LOX TSPAN3 WFDC3 AMT RHOBTB3 NEMP2 SNX22 JAG1 MTCL1 STIM1 ARHGEF17 SLC9A3 ZFP14 C5orf63 SSNA1 WARS2 SLC5A3 PIGZ LINGO1 BLMH REEP1 CEMIP2 ADAM33 CTRB1 CEBPD TP53TG5 FILIP1 ARHGAP31 ANGPTL1 PLA2R1 GH1 FCGR3B CR1 DGKQ NIPSNAP1 CBX8 IMMT NPNT PARP6 CLDN7 ACP6 NEK4 LEMD2 RRP15 FTCDNL1 NUDT9 L3MBTL3 GGCX PCM1 IVD ZFTRAF1 DHX38 DNTTIP1 TRPC4AP KCNE2 HPR ASB13 SYS1 TMEM52 PIEZO1 PPP1R7 CLDN23 RPS27L ISCA1 CAPS MMP24OS CALM3 CTTN CERS2 GOLPH3L SLC26A1 RARB NINJ2 NOP14 AP4E1 ANAPC2 ALAS1 IGHMBP2 EIF5A HTT ST3GAL5 MYH7B PABPC4 MATN3 COG5 FCGR2B FKBP1B PTGES3 TMEM17 PPARGC1A POLR2E SNED1 SCUBE2 ARVCF SDC1 SPINT1 STX4 MSANTD1 NMRAL1 GLI3 TMEM198 ERI1 TACC2 SPATA31H1 SBF2 OTUD4 BMP6 ARF4 TTC34 LIF MDH1 HDGFL3 CTSF MTSS2 GSDMA TNS1 ARHGEF26 SCAMP1 PDE12 ORMDL3 EVA1B STAT6 RGS19 SCMH1 CENPW MAP1LC3A DMWD IRS2 MELTF PLA2G15 TBK1 BMF FAAP20 CCS CCDC122 WNT7A RPS26 TFAP4 HMGN2 B3GAT3 ACVR1B SEMA3A RPS6KL1 HIC1 ZNF354C CALML6 TPM1 KLLN KCNQ5 MFSD6 PEAK3 MAPKBP1 RMDN3 GAK PDE1C ELAVL2 H2AC8 SH3PXD2A IL18R1 AFF1 HLX SLMAP ZBTB38 HIBCH PTCD3 GABRD DLG4 BCL2L1 GAD1 CRADD RAB29 AP3B2 DBNDD2 UNC119B GNB1 ABHD5 ADD1 HEATR5B CLDN18 DOT1L STAT1 FEZ2 ATOH7 PPM1M BMP8A RNF114 MRM2 IPO11 EFCAB5 MYO18A PCGF2 FGFRL1 MRPL21 SSR1 EIF2B3 MEX3B ACAP3 FAM13A HYAL3 CD55 ZSWIM3 EXD3 CTR9 IDUA SLC22A5 GLYCTK RPS24 JAZF1 DLG1 THOC5 MLF1 NRBF2 CTDNEP1 GPT FGD6 LTK PTGIR PRG4 ADAMTSL4 ENSA CRIPTO UBE2V1 ARHGAP42 DISP2 ITPRIP UGP2 CCZ1 SLC7A6OS CLEC16A ATP2A3 HOXB2 DENND6A ITGAV AP3B1 LHFPL2 TTC17 MMEL1 LETM2 GSDMB TACC3 MRPL35 SGCD UQCR10 OTX1 CYTL1 SYMPK STARD10 ZSCAN2 TCF21 NMB NR3C1 MBIP PGAP2 PROCR PBX3 AREL1 CCDC38 TTLL9 RBM6 NAB1 ADM FKBP7 RIN3 POGZ TIAM2 DMRT2 LYSMD4 PRXL2B HSD17B13 FAM89B MUC1 SNX21 TLK2 DDX42 ENKD1 FAM227B FRMD4A IGFBP7 CDC42SE2 WDR5B TMEM178B AGXT IGF1R KIAA0753 PGD BAZ2A TIMM22 PKD1 ARNT NUDT13 ARMS2 CASKIN2 AGPS NOB1 MRPS33 BUD23 CNTN2 MAP2 SEPSECS WDR73 PPP1R13B FEZ1 INTS11 CDK11A TRIT1 MMP23B ASAH1 CMIP AHRR RNF103 PIM3 CPD ATG9B SOCS2 SDC2 TSC2 ACSS2 TGFB2 PLEKHO2 SMPD3 RAMAC MCM6 IFT38 IL33R CSK RMI1 NUMBL CEP72 GRK4 ASCC2 LONRF2 DGKB P4HA2 GADD45A PPP1R21 SMAD3 HMCN1 SFRP2 TEFM TRMT2A FAM228B MFHAS1 PDZRN3 OPRL1 TSPAN9 STK32B TM6SF1 CARNS1 RBM12 HSD3B7 LRP1 RNF4 SNN PTPN13 CDK2 AFF3 CLDN20 GNB1L SH3TC2 PRMT5 UQCC1 AFAP1L1 VKORC1 RPAP1 WDPCP GFM1 PIGU ZFYVE28 PKNOX2 GFPT1 SETDB1 NT5DC2 PSMC5 TASP1 SPHKAP COL15A1 HOXC9 WASHC3 GATA5 ST7L CAPRIN2 DSP EIF6 LTBP1 MSRA JCAD TBCA CAMK1D ACADVL TYRO3 HAPLN1 ASPSCR1 DNAH1 ANKFY1 NRIP3 ILF3 SOX4 OXTR SPTBN5 TNFRSF9 SEC24C MAP3K20 NCMAP RSRC1 MLEC PRPF18 CCDC77 SENP3 BTBD16 ITIH4 SNX13 CHRNB2 MYO6 NUCKS1 INPP1 MAB21L4 EXOC3L2 NOP58 UNC5B ACTR2 CAPZA1 RGMB MARCHF3 NR2F1 UBXN2A TSPAN14 SCAF8
Column: 41588_2023_1314_MOESM4_ESM.xlsx-Supp_Table_28-Supplementary_Table_28_-_eQTL_pQTL_colocalisation_results
Caption: We undertook genome-wide association analyses of FEV**1**  Supplementary Tables 1, 5–8, 10, 13–15, 17–19 and 24–33

Genes (54): ADAMTS1 ST3GAL4 TRMT9B LCORL ADAMTS17 TRPM7 ADAMTSL4 HTRA1 SMIM29 SHMT1 SLC5A3 QPCTL PPIL6 OBSCN IGF2BP2 MSL1 DNAJA4 NRN1L TGFB2 DMBT1 LRP1 HGS MN1 HMCN1 EXOSC6 SCMH1 PLA2G2D RBM33 MICAL1 QNG1 STAB1 NEK9 TMEM121 ABCA3 ITIH1 DNAH1 SCUBE3 NCAPG BAP1 TTYH1 MEGF6 AGER TXLNA ANKRD12 PHF13 RIF1 ADAMTS10 TEKT1 NKD2 ANO1 PIEZO1 IQCC AARS1 GATA5
Column: 41588_2023_1314_MOESM4_ESM.xlsx-Supp_Table_29-Supplementary_Table_29_-_Look_up_of_UK_Biobank_WES_variants_within_-500kb_of_lung_function_sentinels
Caption: We undertook genome-wide association analyses of FEV**1**  Supplementary Tables 1, 5–8, 10, 13–15, 17–19 and 24–33

Genes (199): NFKBIA CFH AHI1 ITGA8 AFF4 IL12RB1 CXCR2 KCNK3 MYH7 FOXRED1 DKC1 IL2RA PEX13 TIMMDC1 SELENON AP3B1 C1QC BMPR2 ATP6V0A2 C8G CDCA7 C4A GBA1 WNT4 TOP2B NDUFS8 CYBC1 BRCA2 RUNX2 RAD51 DOK7 SP110 STK4 SLC26A2 CXCR4 GABBR2 SNAP25 NDUFAF1 PRKCD CLPB PEX26 FGFR3 BMPER VPS45 CFTR ITK NDUFA1 ARL3 FANCC GINS1 SMARCAL1 ACTA1 RSPH4A FADD FANCI CARD11 LAT STAT1 C2 LRBA INPPL1 TNFRSF4 PRKDC DNAAF3 TCTN2 LACC1 PARN SLX4 FANCE CTPS1 FOXF1 SRP54 ACD C1QA HYLS1 HPS1 IGHMBP2 AGRN CEP104 SKIC2 TNFRSF13C DRC1 CEP120 PNPT1 NDUFAF5 FCGR3A TBX1 C4B GPX4 CR2 NFKB2 FOXP3 PTPRC TBX4 BRAF DNAH9 CYBA FGFR2 RPGRIP1L SLC34A2 TCIRG1 SNX10 SOX9 PRKAR1A RTEL1 STAT2 MAP2K1 MCM4 ITCH PEX10 MEGF10 TAPBP NDUFA11 ERCC4 MASP2 RAF1 CLCN7 CAV1 PIK3CD CRLF1 MAN2B1 LFNG INPP5E LAS1L MSN FGFR1 CSF3R CCDC40 PURA C1QB IKBKG JAG1 CHRM3 TMEM237 NDUFB10 FGF20 CD79A DNAJC21 SOS2 DNMT3B TRIP11 WT1 TTN NDUFV2 ABCA3 NDUFS4 NKX2-1 MYD88 LAMA2 GPKOW SPINK5 TAP2 TCF3 DNAL1 CD19 CIITA TAP1 RSPO2 SFTPC NF1 NDUFS1 CARMIL2 GATA1 FANCL TRIP4 FBN1 NDUFS2 CFAP221 STIM1 FLNA MGP WAS USB1 GFI1 TECPR2 NCF2 MYO9A CEBPE RASA2 KNSTRN CD79B PEX3 MANBA DNAH1 LTBP4 TSPYL1 MRAS ITGA3 SKIC3 NFKB1 EIF2AK4 PEX14 TBC1D24 B4GALT7 NDUFS7 BRIP1 MUSK TNFSF12 NDUFA6
Column: 41588_2023_1314_MOESM4_ESM.xlsx-Supp_Table_30-Supplementary_Table_30_-_Genes_near_our_lung_function_signals_associated_with_rare_Mendelian_respiratory_diseases
Caption: We undertook genome-wide association analyses of FEV**1**  Supplementary Tables 1, 5–8, 10, 13–15, 17–19 and 24–33

Genes (57): ADAMTS15 CCDC124 TMEM240 KLHDC2 ARAP1 MPIG6B PDE6A WSB2 DAGLA HYCC1 BACH2 IFT70A PARP12 MYO6 MMACHC IPO7 TMEM100 PCSK1N LHCGR EPS8L1 HLA-B PDE6C SEMG1 NMRAL1 CLDN18 TWIST2 UNC119B HLA-C THBS1 NAA11 HFE MPZ IL13 DNAL1 MAPKBP1 GPSM1 HPCAL4 HLA-E SEMG2 TWIST1 GPANK1 RALY COMT AP4E1 CHCHD7 SLC23A3 ELFN1 HLA-A NUDT14 PFN4 DYNC1LI1 EPRS1 MMP15 LTA PLCB2 MSANTD1 FBXW9
Column: 41588_2023_1314_MOESM4_ESM.xlsx-Supp_Table_31-Supplementary_Table_31_-_Mouse_ortholog_genes_near_our_lung_function_signals_associated_with_a_respiratory_disease
Caption: We undertook genome-wide association analyses of FEV**1**  Supplementary Tables 1, 5–8, 10, 13–15, 17–19 and 24–33

Genes (705): STC1 FAM13A TTC28 IGF1R ANXA6 BDNF PRKDC CRIM1 FBLN2 COL4A2 LOX COL28A1 TBX20 DUSP10 EYA2 TLE1 SUZ12 ACAN CALD1 FILIP1L SCMH1 FBXW5 SDC2 ABLIM3 RPL7A TRA2B HSPA1L CYTL1 ACVR2B NOX4 SUGCT MYCN ALKBH7 TACC2 KCNRG EFEMP1 ISL1 SOS2 TASP1 CREB1 PAPPA ADAMTS6 CADM1 IGF2BP2 RND3 EIF2AK3 FOXF1 PRKCD RPS10 NR2F1 HOXB3 RAC1 TIMP3 PTCH1 BCL9 AUTS2 COL25A1 STK39 INTU ERBB2 RBFOX2 NPR3 ZIC1 SERTAD2 SNRK CACNA2D3 PTGIS SOX5 HMGA2 CHMP3 CCND1 TRIP12 PARM1 MEIS1 HSPA6 CALR CCBE1 PBX1 NFIA NTM CDC42EP3 MVB12B FGF7 DLG1 RALA RBBP8 DROSHA PHF2 CEMIP2 RAP1A FOXC2 LHCGR HIVEP2 KIAA0753 ZNF609 ZCCHC7 MCM3 PACS1 HDAC11 TIAM2 LMCD1 ARHGEF26 COMP FGFR3 ADAMTS5 BMP7 ZBTB35 AGAP1 SMURF2 IRAG1 PHLDA3 LMOD1 RREB1 DMPK BMP6 RILPL1 PAX2 SFTA2 HSPA8 GMDS SH3PXD2A SIX1 INPP4A NET1 MFAP2 DSCAM LIF PARN DYSF NXN AP3B1 MARCHF3 KANK1 HDAC4 WNT2 SPRY2 NEO1 CPE CHRM3 MAST2 HOXA5 TIMP2 TNS1 MAF SQSTM1 NOVA1 ISM1 ITCH MYOF CD44 TBX1 NOG LDB2 ARHGAP5 CDKN2C BMP2 BMP5 COP1 KMT2E SFRP2 NF1 C8orf34 SSH2 CNOT2 CAV1 SON GAA PRKCA AP4M1 NKX6-1 INPPL1 TCF3 STAT1 ARHGAP24 LRRFIP1 LGMN VGLL4 TET2 H2BC11 WNT2B WWOX NGFR E2F5 GNA12 NKX2-1 GADD45G CYBA FZR1 EMILIN1 PTHLH ADRB2 COL11A1 BNC2 PTPN14 EXOC2 TNFAIP8 MAP3K20 FCHO2 UBXN4 MYADM RSPO2 SHH MGP ERGIC2 SNAI2 GPSM1 BRAF PDGFRB TGFB2 LPAR1 ARAP2 LTBP2 SOX4 PDGFRA MPPED2 SFTPD GNG12 LTBP4 SMG6 RIT2 TAOK3 SLC7A2 TAF5L VEGFC NCOA6 DOT1L FOXO3 KCTD3 SCARF2 CTTN NTN4 GDF11 HDLBP ELN DENND2B KCNQ5 ERGIC1 THSD4 EBPL NR4A2 LTBP3 TGFBR1 COL16A1 PPP4R1 MEF2A ADRA2A KCNMA1 SPRED2 RASSF3 EXOC3 RYK DSE MAPKAPK2 FANCL LYPLAL1 ITGA1 SVIL THAP3 NR3C1 DGKB FGF18 PLXNB2 COL8A2 CAB39L DOCK9 USP7 JUNB NFKB1 MECOM BAZ1B MEOX2 RBMS3 GAB1 FLNB FOXP1 PLAG1 EWSR1 COL2A1 ETAA1 HOXB6 CAPZB MFHAS1 LRBA BMP1 TPM1 NPNT LHFPL2 SPATS2L RASL11B RSPO3 GRIN2A TEAD3 PRRC2A TCF4 REST STUB1 FOLH1 BPTF HNRNPH1 HABP4 ZNF423 SPATA13 CCDC102A TOM1L2 ID2 NF2 PID1 NCOR1 SMARCA4 PLEKHH2 PRDM16 BAG2 NUMB PTPRD FBN1 FLI1 FGFR1 WNK1 GAB2 PAN3 ARHGEF17 SOCS2 SMARCA2 TBX5 ASB2 MRC2 CUX1 LAMA2 PEAK1 BCAR1 ARHGAP42 NR5A2 STRN3 ITGB4 AFF4 KLF12 SPSB1 PRKACA TULP4 INSR INVS EMP2 FOXD2 CHSY3 SHOX2 ADAMTSL3 PURA TUT7 MARVELD1 SMARCD3 BOC PLXDC2 MMP14 ELAVL2 LAMC1 CLIC4 AGER CYBRD1 ZNF462 LRP6 PPARGC1B JAG1 LTBP1 ADAM19 CSK KIF1B IGFBP3 ZMIZ1 TSPAN18 PTPRC BMPR2 THBS3 ARID5B BRD2 HDAC9 RBMS1 FBXL22 TSHZ3 CREBBP BMPER ADAMTS9 NR4A1 P4HB HSPG2 RHOBTB3 PLCE1 PKD1 SULF1 RABGAP1L TBX15 ANKRD17 COL12A1 CEBPB RORA SPEG ANGPTL1 HMGCS1 PDE1C PRICKLE2 ITGAV PBXIP1 COLEC12 DDX11 ITGB8 SLC38A2 TASOR TAX1BP3 HOXC8 ESRRG ASAP1 LRP5 RDH10 AFF3 HHIP FNDC3B RPL28 FOXC1 VCAN TNRC6B PCM1 ADAM33 SDC4 TBCA BACH2 TAB2 PPARGC1A ADD1 RIF1 CALHM5 HTT PML ANKRD50 UPF2 DDB2 GPC5 SUCLG2 RERE SEC61A1 ID4 FGF1 TFCP2 RGS5 PRR16 KIF2A TRAPPC8 BCAS3 RNF7 USP24 INO80 PDLIM4 RUNX2 QKI WT1 OSR1 ARNT TRMT11 RARB TSC22D1 IARS2 SLC41A1 ERF UNC5B SCAPER GAN GAS1 ELOVL4 EIF3H RPS6KA5 AGRN FGFR2 SEMA3A ZFHX3 SOX9 ZFYVE26 NSMCE2 ABCF1 NFAT5 TBX3 TRIP11 SMIM20 OGDH GBF1 SPRED1 LCORL SPRY1 VASP JMJD1C HIPK2 POPDC1 KCNT2 WFS1 VCL ADAMTS10 CLEC16A DCC USP34 RASSF4 LIMD2 ZMYND8 LMBR1 GREM2 ALKAL2 PCMTD1 CLSTN1 BRCA2 LRP1 NKX3-2 HBP1 PKNOX2 RAI14 ALX1 MDM4 ARID1A NISCH ITSN1 SKI PAFAH1B1 H2BC21 FGF10 RAB28 ADGRG6 UBP1 PTEN TEAD1 PFDN1 USP8 ANKRD12 PLEC TRA2A TSHZ2 DTYMK GJA1 ITGA5 HAND2 RBL2 FRS2 NFE2L2 ZNF521 PDLIM7 DLC1 ITGA8 FRMD4A MTA2 COL8A1 ADAMTS15 ITPK1 RAF1 PHLDB2 SORL1 IRF2BPL ADAMTSL1 TGFBR3 SOX6 CHD1 RDX PLEKHG1 MARK1 DST KANSL1 FZD4 MAML2 TGFB1I1 MGA ADAMTS12 SH3BGRL3 KCNS3 FBLN1 THBS1 MED13L CACNA1D NDUFS4 DYNC1I1 CCND2 ZEB1 GATAD2B GKAP1 TBX2 LARP1 HDGFL1 SIRT1 IGFBP5 CLOCK ESR1 PLEKHO1 AGMO EPB41L2 CCDC91 EBF1 EIF4G1 PRDM6 NUPR1 NYAP2 SECISBP2L ZBTB16 ACSS1 KIF5B AFAP1 GDAP2 MLEC EXT2 PUM1 SLC12A4 WNT5A IRF1 PIK3C2B ATP2A2 CREB5 LASP1 QTMAN IRS2 TP53 SMAD3 PAPPA2 NUCKS1 TCF21 MAML3 IRF2 THBS2 NCALD RUNX1 EPB41L5 MACF1 KIF14 SATB2 WNT9A PLAC9 AKT1 HDGFL3 KLHL29 L3MBTL3 CACNA1C PDZRN3 AFF1 GLIS3 BMP4 ARHGAP31 HSP90AA1 ARFGAP1 MAPRE1 DIS3L2 MYOCD NVL TOB2 ANTXR1 PYGB CD82 PPFIBP1 TTN MAP2 CYP19A1 COL11A2 COL1A1 INTS1 PLAGL1 PRKG1 LEPR EVI5 FAM162A HMCN1 TULP3 ADAM17 FGD6 PDGFB CENPN BRD9 BMF BCL2L11 GATA6 TWIST2 BCL2L1 ATOSA PLEKHA5 COX5A WNT5B EHBP1 TGFB3 PIEZO2 IGF1 CLDN18 CLIP3 AHI1 GDF5 STIM1 NRP2 LAMA5 AHNAK GLI3 SEPTIN9 ITGA11 NEXN PKDCC RALGAPA1 FRAS1 ROR2 MAP4K4 SETBP1 RASEF NEBL HOXD4 MICAL3 CDON PDE3A DAG1 CNOT1 CASZ1
Column: 41588_2023_1314_MOESM4_ESM.xlsx-Supp_Table_33-Unnamed_1
Caption: We undertook genome-wide association analyses of FEV**1**  Supplementary Tables 1, 5–8, 10, 13–15, 17–19 and 24–33

Paper: PMC10011137
